Source: Rummagene, which extracts columns of genes from supplementary tables. Genes are given as human symbols even where the study used another organism, and not in the table's order.

Genes (2415): SH2D1A, GPATCH2L, UBXN4, SF3B6, ACTB, RGCC, RBM26, DEAF1, CBX6, CD59, VPS36, EPM2AIP1, VOPP1, CCM2, COA8, TIAM1, STRAP, LSM5, RBCK1, ATRX, ABHD17A, COX7B, JUNB, UCP2, HAX1, GBP4, DDX50, NSL1, BROX, VSIR, CMTM3, MKKS, PTP4A1, MAT2B, RBBP7, BAX, TALDO1, RPS4Y1, CDV3, MYDGF, IFITM2, IFITM1, HMGN1, CISD2, AHNAK, CALM3, PPP1R12A, REL, IRS2, NDUFS8, MAF, TAF9, ATP6V1F, MX1, PPP2CA, KDM6B, TSPO, USE1, ETS1, FLOT1, RPL36, BLOC1S2, DOCK8, RNF187, PGAM1, VBP1, SAMD9, HSPH1, RHOA, TWF2, CLIC1, PSMB3, TXN, HMGA1, MARCHF7, P2RY8, ANP32A, NME3, RPS13, SLC3A2, GUK1, TAGLN2, MRPS11, NDUFS2, ADRM1, TMEM208, SRSF10, MRPS12, PCMTD1, PAG1, CDC37, TSC22D4, SAR1A, UBA52, CCNC, LY6E, TMSB4X, CHD6, SIPA1L1, RDH11, PHB2, ITM2B, PTPRCAP, SLC2A3, OARD1, PARK7, TLN1, SP110, BUD23, PMAIP1, TMSB10, DNMT1, TYMP, SDHAF2, LINS1, GK, ZNF292, COX5A, EIF3J, MIDEAS, BUD31, TAP1, EMP3, HNRNPD, WBP2, ZFP36L1, PHIP, SON, CHD1, IRF2BPL, SRGN, PSMC1, IMPDH2, LUZP1, SEC61G, FAM53C, SNX3, FDFT1, KPNA2, GMCL1, ATP5F1E, EIF3L, SPTY2D1, GLOD4, GPR65, ODC1, RSL1D1, EPC1, UBB, RPS27L, TXNIP, ZNF148, RANBP2, GADD45GIP1, ADK, AURKAIP1, GLRX, RABAC1, CCL3, SDF4, DDX46, CHRAC1, GIMAP6, HP1BP3, CD84, HNRNPA2B1, BRMS1, EPB41, PPCS, GNAI2, MRPS18B, PIM2, RPS26, PSMC4, UBE2S, CCR6, SUDS3, COX16, CD247, MGAT1, LYPD3, EID1, LAPTM4A, NAPA, PLSCR1, TC2N, UBE2L6, ORAI1, NIPBL, NDUFB9, BZW1, CHST12, FRMD4B, CEP57, ELOC, STK24, PSMF1, SNRNP40, SDHC, FNBP1, CCND2, CST7, CLTA, AIDA, PDCD4, TRAPPC6A, DNPH1, UBE2K, SMDT1, PRRC2C, RPS23, IL32, TENT5C, HCLS1, COA4, TMEM63A, MRPL57, NPC2, TPT1, SEPTIN7, RNF139, LRRFIP1, COMMD6, MORC3, RPS21, LDHA, NDUFV2, ATP5MC1, IL2RG, DDIT3, ATP5IF1, ZBTB7A, RPL28, MATR3, CCDC91, SLC71A1, FYB1, VIM, VPS35, LBR, LYAR, R3HDM4, TMPO, CARD8, SETD5, TAGAP, ITK, UQCRB, ADPGK, ZEB1, BRD2, SRP19, SYNRG, ZNF394, FSAF1, MBP, AIF1, METTL9, CBX1, RBM8A, LAP3, ZBTB1, TCF7, SLC25A3, TRIM44, SHISA5, SRPRA, ATP5MC2, BDP1, SRSF2, IK, IL1B, COX6C, SH3BGRL, NCBP2, MRPL36, MED30, SCP2, ATP6V0E1, METTL23, DNAJA2, CYBC1, AKAP17A, SUCLG1, EML4, CLIP1, TRAT1, GHITM, PIGP, LAMP1, PDK1, NUDC, MLLT6, YWHAQ, FDPS, ETV3, MRPL22, WDR74, TUBA1A, WSB1, ANK3, CDC37L1, NUCLEOLIN, CCL5, IFIH1, SESN3, EBPL, ATP1B3, MGAT4A, GRAMD1A, TRAF3IP3, SRI, CITED2, DHX9, ZFP14, ARID5A, RPS6KA3, SERPINB9, JUND, IGBP1, JARID2, JTB, RPL21, CMPK2, LAGE3, GTF2H5, RAB5IF, SCNM1, RAB4A, BNIP3L, GALM, PHPT1, ITGB2, UPF3B, KDM5A, ENSA, BHLHE40, TOMM7, SIRAL2, PFDN4, ATRAID, TBCC, COX4I1, RNASET2, VAMP8, TMEM245, PDIA6, HLA-A, CASP8, HERC5, RER1, TSLIG1, CNN2, PRKCH, RPL13, ATG12, RPA3, PSMC3, NELL2, ARHGEF1, HSP90B1, PLPBP, ANXA1, ACAT1, TRAPPC2L, ENO1, CLDND1, TRIM56, PTGER2, DDX1, ATP5ME, LEF1, SNX20, PARP1, RELB, CFL1, COX6B1, ERGIC2, CD52, RTF1, ALKBH5, OAZ1, ARRDC3, NAA20, MRPL43, STX11, THAP7, METTL5, ATP5PD, SUZ12, LRP10, RPL37A, MT-ND3, TCEA1, CLEC2D, TUSC2, YWHAH, NKTR, NUCB1, ARID5B, SIGIRR, TMCO1, PRXL2C, PFKFB3, PHB1, SELENOM, CORO7, LGALS1, HPS4, C11orf58, ARHGAP45, THRAP3, LDLRAP1, ARGLU1, CHD9, LY96, PTGER4, CNBP, PSMD2, USP47, DDRGK1, CUTA, PRKDC, IPO7, UQCR10, CHD4, OXLD1, AP2S1, POLR2B, POLR2J3, LAMTOR5, NDUFAF8, DNAJC7, ARL6IP1, NDUFC2, RPL19, SUSD3, BTG2, TRIM38, MGAT2, PSMB10, SUPT16H, IDH2, TMX1, RPS19BP1, ARL6IP5, RSAD2, DRAP1, RILPL2, ZNF75A, NMT1, CEBPZ, LGALS8, TTC14, RSRC2, GIT2, MECP2, DYNLT3, CDKN1A, ABT1, C19orf53, GBP1, TAPBP, BANF1, JAGN1, RBM6, DYNLT1, BCL7B, JMY, CLEC2B, RTF2, SIT1, SELENOS, ARHGAP9, ELOB, ANKRD44, NDUFB2, TMEM256, KRCC1, RFTN1, CHD2, C1orf56, GLS, CTR9, FGD3, RAD9A, ECH1, NDUFS6, SAMD9L, EIF4G2, TMX4, PRKCA, CEP135, ATXN7, KPNB1, ZNHIT1, TMEM147, FHIT, RPS3A, PSMB4, SSBP1, LPXN, PHLDA1, C2orf68, COMMD2, SLC7A5, SERTAD1, DR1, NDUFB6, TOB1, DNAJB9, GBP2, RPS18, CCND3, THYN1, TMEM50A, CD8A, ST3GAL1, FTH1, ANKRD36C, KRTCAP2, KLF2, SMARCC1, IRF9, ATP5MC3, TOB2, FKBP11, FCMR, SMG1, MRPL34, SSNA1, CACYBP, EZR, RNF149, RPL38, PDIA3, CCNL2, YWHAZ, OCIAD2, SNX9, CDC26, MT-CYB, ATP6V1G1, SRSF6, ADD3, HERC1, TRAF1, DGKA, RDH14, TPP1, GSTO1, TMBIM1, ARPP19, TIAL1, PHLDB3, MED28, ARHGAP25, MYO1G, TRMT112, ICAM3, RPS15A, EEF2, SRP9, HBP1, CDC42, PPP1R15B, SAFB, DDX24, NENF, DEGS1, SLC38A2, KXD1, RPL12, HELZ2, HAPLN3, CXCL3, DDIT4, POLR2G, OPTN, SRSF7, UBE2J2, S1PR1, BRD7, MRPS31, MLX, TXN2, CORO1B, CRYZL1, MRPL47, ZFC3H1, CD3E, ECHS1, SAT2, HERPUD2, HNRNPA1, AZIN1, HCST, TMEM179B, DYNC1H1, UAP1, VPS4B, SF3B2, TRAPPC1, IL6ST, JMJD6, XAF1, RBL2, APPL1, HIPK1, CLNS1A, SYF2, NHLRC3, HEXA, BTN3A1, CWC25, ZNF33A, EIF4A1, COX20, POLR2L, MRPL51, RPS12, REEP5, ANAPC13, GABARAP, GIMAP5, SMARCC2, DENR, MAPRE1, CGGBP1, ATP5MJ, TIMP1, NUFIP2, POLR2E, BSG, FBL, GYPC, IKZF1, RGS2, FAM177A1, EPSTI1, MITD1, PFDN2, MT-ATP6, MAGED2, COX6A1, TGFB1, PHACTR2, RPL29, CTSB, RAC2, NABP1, HNRNPUL1, PLAAT4, OGT, IL16, ETHE1, ITM2A, C1D, AKR1A1, GBP3, MAPK1IP1L, SUMO3, OSBPL8, MZT2B, POLR1D, TRAF4, WDR54, RBM17, TMOD3, PSIP1, SEC62, GGA1, PSMG2, MCUB, PRDX5, HNRNPDL, C14orf119, HAGH, RPS24, FKBP2, MESD, TMED2, SURF1, WASHC4, ABCG1, PARP8, MFNG, SRSF4, COPB1, EMB, TAF12, CRLF3, SELL, IFT25, FBXO34, NR1H2, F8A1, NCBP2AS2, ARL4C, AP3M2, SH3KBP1, MTMR6, ARL6IP4, CCDC85B, MED4, RPS4X, MAP1LC3B, PRMT9, NOP56, CD37, XRRA1, CD99, TRIM13, TAX1BP1, ENY2, CAPN2, STAG2, GNG5, ANKH, IRF1, PPP2R5C, SELENOK, TLK1, CMTM7, SORL1, CCDC57, AKNA, TMEM204, BLOC1S1, RPA2, HEXIM1, SSU72, RPSA, HPRT1, ATF6B, DNAJA1, MAD1L1, RHBDF2, TNFRSF1B, CD96, SMIM12, PIM3, PFN1, EIF3F, YIPF5, PTTG1IP, TPM4, USP15, PGP, HNRNPH3, DCTN6, CFAP20, SMIM30, U2SURP, SNAPC1, PAIP2, HADHB, SIAH2, SH2D2A, CREM, RPS3, MZT2A, CENPC, TBCA, SP100, DCK, MED19, MRPS6, TRA2A, LDLRAD4, COXFA4, NDUFA11, MICOS10, ANP32E, PRNP, PGK1, COPA, STK17A, LYST, ASH1L, GARRE1, PRMT1, USF2, CCNH, SF1, CCDC25, SNRPB, DUSP1, CXCL2, LNPEP, PSENEN, FAM162A, PGRMC2, LYSMD2, PDCD7, PLAC8, APBB1IP, NDUFB5, ZNF524, PCNP, MYLIP, AIP, ZNF638, TRIM69, FOSL2, NAP1L1, IER5, CCDC59, PPDPF, CREB1, PSMC6, VPS37B, PUS7L, TRMT13, RPS7, ATXN1, SELENOF, IDI1, LCP1, ZC3H6, MKNK2, MRPL41, RBM25, TM9SF3, GLUD1, JPT1, RAC1, FBXL15, SOD1, PRDM1, XPC, IFIT5, BLOC1S4, SPOCK2, PRDX3, HIGD2A, LRPAP1, CYSTM1, NAA38, IFI44L, SATB1, RETREG2, AMD1, NELFCD, CAPZA2, ABLIM1, ST13, A1BG, CMTM8, CCSER2, SPAG9, LIMS1, SLC39A8, XRN1, NFKBIZ, RASGRP2, SPSB3, ELF1, DMAC1, C8orf33, KDSR, PPT1, PYHIN1, PPP1R18, APOBEC3C, COPS6, RAB5C, PHF3, ZKSCAN1, WAPL, ADD1, MIA3, APLP2, IER3, CHCHD5, USP3, PRKCB, SVIP, CNP, PLEKHO1, GPBP1L1, TES, NFATC2, APOL6, UQCRQ, CCNL1, TANK, DNPEP, MT-CO1, PSME2, AKIRIN1, ZNF428, NFKBIA, GOLGA7, SH2D3A, HNRNPF, CHCHD1, HERPUD1, MRPS10, MFSD11, MLEC, CDC25B, LDHB, NTAN1, RASAL3, ACTN4, SF3B1, RPL18A, PCBP1, SQOR, PEBP1, BTG1, UBE2B, S1PR4, GCHFR, YBX3, SINHCAF, SLIRP, IRF2BP2, PLK3, C12orf75, TRAPPC3, CCDC66, ANXA11, SET, ATP6AP2, ZDHHC12, TUT4, BAZ1A, TLE3, GPR183, NXT1, CFAP97, CRK, DDX21, TNRC6B, VDAC3, VCF1, ZNF22, STAT2, RSBN1L, TNIP1, UFD1, HBB, SHPRH, CDK12, ERAP2, SP140, CD58, GRAP2, CMSS1, RPL7, EXOSC8, EIF3A, KLF3, NDUFAF3, CALM2, CHCHD10, TMEM258, LGALS3, SETX, WTAP, OASL, SERBP1, TRIM22, YIPF4, POLR2J, SEPHS2, PNPLA8, ZNF146, PPP1R15A, LYRM2, SURF4, TAF3, CIAO2A, DPM3, EIF3K, UGP2, PSMB9, ANXA2, AKAP9, COPS5, SNAPIN, G3BP2, JAK1, MACF1, ZBTB20, SMC1A, HMGB2, TNIP2, PHF14, RPL24, CCL4, SETD2, GIMAP4, PTPRC, UPP1, TMC6, LAMTOR1, DHRS7, PARP14, CCNI, MRFAP1L1, SNRPG, MAP1LC3A, DNAJC1, RABGAP1L, TYROBP, RHOH, PIGX, COX14, HSP90AA1, SNX17, EIF1AX, RIF1, MORF4L2, MT1G, BIN2, ANKRD12, PDCD6, DPY30, PPP1R14B, TGIF1, RCSD1, UBE2L3, UBXN1, DUSP5, H3-3A, SEMA4D, CD48, ARHGAP15, UBALD2, PSMB1, APEX1, TSC22D3, RPL4, IFNAR1, UPF2, TINF2, XBP1, H3-3B, UQCRH, CLK1, NOL8, SYTL3, CSNK1A1, PRDX2, RSRC1, GLRX3, MTRFR, PER1, FUNDC2, ABHD14B, KIF20B, ANKZF1, RAP2B, TMEM87A, PTPN22, SSR4, S100A6, CPNE1, SNRPC, BIRC2, ZC3H12A, LSM2, GCC2, CANX, TSHZ2, PLEKHA2, TRIR, G3BP1, SELPLG, OTULIN, SMC3, CXCL1, RABEP1, CYLD, SERPINB1, LMAN1, AKAP13, LIMD2, ELL2, PHF20, ZBTB35, NELFE, NOP10, RALBP1, ANKRD36, ATP5PO, TUBA1B, RPL22, BTF3, CCDC69, CLPP, PDE4D, CNIH1, LPIN1, CCR7, PPA1, PIN4, ARHGAP30, SRM, ATF7IP2, GAPDH, APOLD1, SNRPB2, CD83, ATP6V1E1, HLA-E, TRA2B, IFIT2, SNF8, SNRPD2, ZNF791, ATP5MG, ARF4, RPL26, DERL2, SPCS2, NRBF2, NOL7, CHMP3, MDH2, PHF11, RPL9, CD74, PRELID1, YWHAE, SMAP2, CD4, RPS9, SAT1, STOML2, RPL35A, FIS1, IFNAR2, COTL1, RPL36A, CEBPB, GPR132, CHMP4B, HNRNPA3, SF3B5, HNRNPR, ATG3, CDK11A, RTN3, FUS, RPL30, ISG20L2, OAS1, HMGN3, RWDD1, CEBPZOS, SFPQ, ZC3H15, RPL10, TMEM248, CD2, GIMAP1, IFI6, EHD4, RAB27A, CRIP1, ZNF655, RPL36AL, SSB, GIMAP2, HNRNPH1, BCL2, NAE1, REX1BD, CIRSR, NDUFA3, DYNC1I2, MYC, ACP1, FBXW5, ELK4, TTC1, ATP1A1, EVL, GBP5, CRIP2, CXCR3, IFRD1, CCNG1, CALCOCO2, RPL10A, YTHDC1, XRCC5, NICOL1, CAMK4, SKAP1, IFI16, MAL, SRRM2, LAMTOR4, NMRK1, PRR4, ZNF91, EIF5, JOSD1, PNKD, C12orf57, NDUFB4, ARHGDIA, CD3D, PET100, MRPS34, LUC7L3, HLA-F, MXI1, SCAND1, SLC25A39, PSMD11, PBXIP1, MGST3, MRPL20, LSP1, EIF3D, ISCA2, OSER1, TPGS1, SLC39A10, ITGB1, PBX4, PPP2R2A, SDHB, HNRNPA0, PRPF6, KLF13, CSNK1D, DHPS, RNF125, NR3C1, TTC19, SRSF5, ADAR, PRP4K, CBX7, STAT4, TAF7, RPS10, LEPROT, BIRC3, MT-ND4L, DDX39B, NMI, CSGALNACT1, NEMF, GRB2, COXFA4L3, PPP4R3B, DGCR6L, GABARAPL1, MIEN1, PSMA1, BIN1, DNAJB14, LSM3, CFDP1, JAK3, MTCH1, KAT6A, EEIG1, FOSB, ZBTB38, TRAM1, MSL3, DDX18, PTPN7, PFDN1, MYG1, NKAP, UBE2D3, HNRNPM, PSMA5, LASP1, PDCD5, GSTK1, ELK3, CWC15, XPA, STAT3, RNH1, H2AZ1, SDF2L1, GSTP1, PPP1CA, KMT2A, UBQLN2, GTF2A2, IFIT3, PRPF40A, RNF216, VKORC1, CD164, HMOX2, EEF1A1, NDUFC1, GCLM, USP36, CDC42SE1, DNAJB1, TRABD2A, TMEM14C, TOMM20, POLR1F, TNFRSF25, PTP4A2, UBE2G2, SMIM7, PMEPA1, FOS, IL2RB, PDCL3, ZBTB25, COMMD3, HLA-DRA, SMIM11, ZBTB43, IL4R, DCAF7, HSPA8, DUSP4, RPS15, PIK3R1, SLBP, TZMP1, SH3YL1, APOBEC3G, RALA, MPLKIP, BATF, PPP4C, ERBIN, FRG1, IER2, PLAUR, PMF1, CYC1, FAM174C, NDUFS7, MIF, INTS10, UBC, YME1L1, TNFAIP3, MYL12B, PLP2, RAD50, MPG, GGPS1, H2AZ2, MRPS5, THAP5, CREBZF, PITPNC1, EIF2A, ANKLE2, YPEL5, ALDOA, UBE2A, CRBN, PSMA3, CYSLTR1, NAA10, TCEAL8, STMN3, RPS28, RSRP1, ELOVL5, AP2M1, IL1RN, PRDX1, RPL22L1, NDUFA2, PHF1, GPX4, LTA4H, PTPRA, NXF1, CCL20, PLEKHB2, SUCLG2, UBA2, DPH3, HM13, SSRP1, S100A4, CYTIP, GNG2, ID2, SLC25A37, PHAX, CNPY3, DNAJC9, RPL41, BOD1L1, CFLAR, CSDE1, SPAG7, NAMPT, TBC1D10C, ZAP70, NDUFA6, NR1D2, ERLEC1, KARS1, RIC3, CREBRF, DUT, SEC63, PTMA, PPP1CB, TADA3, RAP1B, ERP29, NUB1, TMEM50B, TTC3, PIM1, NTMT1, NDEL1, ARL2, RO60, FNBP4, POLR2K, FYN, SMCHD1, FYRD1, M6PR, APOL2, PNRC1, MAF1, SAP30BP, ZRANB2, MANF, AGO2, DENND2D, ABCF1, RPL18, ANAPC16, SLC25A5, ASF1A, EAPP, CAPZA1, RBIS, DDX27, PCGF5, SLC75A1, U2AF1, SLC25A6, SNRPE, ZNF101, CD69, CCNDBP1, HSP90AB1, OCIAD1, USP10, KDELR1, CDC123, TNFSF13B, SRSF9, UBA6, BTF3L4, SENP6, SEC11A, ATP5F1D, CYB5B, RESF1, SELENOT, PA2G4, SPOP, SUPT20H, GNL1, PSMD7, CSNK1G2, TRADD, SRPK1, SNRK, PSMD13, CDKN2D, TMA7, RHBDD2, ZFP36L2, OFD1, ACAP2, CBLB, NFKB1, PPP4R3A, TOX4, IL27RA, RCAN3, TUBA4A, BTG3, SELENOH, RNF13, SSR1, VAPA, SLFN5, UBL5, SIK1, ORMDL1, ZNF267, RGL4, EIF5A, SDHD, MYADM, ALOX5AP, ID3, RHOF, COX8A, TIMM8B, MRPS33, RAD21, LSM4, IQGAP2, RANBP1, RPS8, RAB10, PIK3IP1, OXNAD1, ARID4B, HMGB1, DNTTIP2, RPL37, LEPROTL1, ATP5F1A, FLNA, LSM10, MTF2, APMAP, NT5C3A, CNOT6L, MAP7D1, CSRNP1, MT2A, DDT, POU2F2, EEF1D, APOL3, TMEM106B, PSMD14, UTRN, EIF2S2, PSMB7, DGKZ, UBAC2, YDJC, RASSF3, MT-ND6, MRPS26, TMEM160, RFC1, TSPYL1, COPZ1, RALGAPA1, PAK2, ELF2, SMC4, FOXN3, CCDC88C, PDE4B, GTF2F1, RAP2C, LAPTM5, HNRNPK, RACK1, FAM107B, EXOSC1, MED11, RIPOR2, TIMM9, BTN3A2, MRPS16, GPBP1, LRCH4, SUN2, ANAPC11, BRI3, DNAJC19, CYTH4, SUMO1, GNAI3, TMEM126B, WIPF1, TOMM22, CTDNEP1, SOD2, HIF1A, ETF1, RNF145, DTNBP1, EIF3I, RPL5, PGLS, N4BP1, STUB1, SAMHD1, GNLY, DUSP2, PIP4K2A, SEPTIN9, EIF4B, SREK1IP1, RPL15, CHD3, JMJD1C, IL7R, COQ10B, ATP5MF, TNFSF10, NUCKS1, ATP2B4, CCT6A, ANKRD49, MEAF6, ZPR1, MVP, RPS11, RNF5, RAMAC, VAMP5, GZMB, TRIP11, ETFB, PILRB, ACTR3, OGFR, ZMAT2, SDHA, CCDC28A, TMED5, CAST, ALKBH7, MEA1, ZNF331, SPCS1, TSR2, YPEL3, CDC40, IL10RA, SYNE2, EIF1, TERF2IP, CDK17, RBMS1, HIKESHI, IQGAP1, SAR1B, SLC38A1, RPS20, EIF2AK2, VMP1, TIGIT, USP14, SPCS3, NAAA, SUMF2, ORMDL2, SRSF3, CHURC1, ARHGDIB, RAB8A, PDCD10, UBE2D2, YWHAB, ROMO1, PHYKPL, MSN, MICOS13, H4C3, PDE3B, SRP14, XRN2, VDAC2, NDUFA8, NT5C, SOCS3, GDI2, TNRC6C, RRP7A, PERP, GPR171, POLR3E, TMEM14B, ANXA6, THOC2, USP16, GPANK1, CYBA, COA6, RPS19, GTF2I, ANP32B, FAM133B, TXNL1, WNK1, ISG20, MRPL1, DEK, SYTL1, CXCL8, PSME1, NCK1, LYZ, ALG13, AKR1B1, RPS6, RAD23A, IVNS1ABP, PCNX1, PABPC1, ERH, SUB1, RAN, APRT, NR4A2, RNPS1, ACADVL, AAK1, ADTRP, PAXX, POLR2A, MYCBP2, PRR7, CHMP1B, PLEKHJ1, NUDT4, TLE4, RNASEH2C, ERO1A, TNRC6A, ARHGEF3, ARF6, TTF1, SERF2, RPL8, METTL26, EIF4A3, EEF1B2, PPP1R2, NDUFAB1, NKG7, ANXA5, UFC1, BICDL1, PSMA4, MRPS14, UPF3A, HSPB1, YIF1A, SCML1, C16orf54, HLA-B, NDUFB10, HERC4, TXNRD1, HNRNPAB, ZNF24, MRPL33, NANS, KGD4, NARF, ZFP36, FGFR1OP2, TIMM17B, ELOF1, DBF4, PAFAH1B1, CCL2, NARS1, GTF2B, PTPN2, NAP1L4, MRPL23, RPLP0, CD7, FTL, CSK, SUGT1, RBPJ, RAD23B, DDX3X, COX11, ZFAND5, ZC3H8, GSDMD, BAG1, TMEM59, CALM1, CELF2, ZBED11, IRF7, PARP9, CTSD, ZC3H11A, CASP1, MT1X, TKT, ESF1, NDUFB7, SC5D, FNTA, GRK6, LBH, RPL14, TGOLN2, BCL2A1, LCP2, MT1E, RBMX2, PCMT1, CASP4, DOK2, CPNE3, HSD17B11, SNRPD3, CHMP5, TNFRSF18, DYNLRB1, LMAN2, ICAM2, EIF4A2, CMTM6, MOAP1, LARS1, MRPL18, RNF213, CAPZB, HNRNPU, MIER1, VPS51, CKS2, TNFRSF4, KLF6, PSMD8, ARMH1, PRMT2, CDKN1B, TBC1D15, NDUFA13, HSBP1, WDR1, VDAC1, ICOS, TUBB4B, RPL23, IFIT1, ANXA2R, RPS25, KTN1, NECAP2, DPP7, B4GALT1, SPTAN1, DGUOK, NIBAN1, DARS1, PSMB5, PRR13, PPIL4, MRPL32, STAT5A, ARPC1B, CXCL5, SEC22C, AP2B1, POLR2I, SURF2, MLLT3, ZC3HAV1, CCDC90B, EIF2S3, CEMIP2, OAS3, RPL13A, ITGAE, TXNDC17, CBX3, EIF6, P4HB, NDUFA1, STAT1, CMPK1, SSR2, DCTN2, TSPYL2, HSPE1, TIPARP, BEX3, GLO1, SCAPER, RASGEF1B, CDC42SE2, CFAP36, CAP1, S100A9, TM2D3, DNAJC21, SEC61B, LCK, COMMD8, GABARAPL2, CORO1A, HNRNPC, RPL17, PDAP1, INPP4B, S100A10, ATP5MK, LITAF, SKIL, ABHD3, MTDH, RPL7L1, CCZ1, ILK, RPL27A, PPWD1, RPSA2, COX7C, NDFIP1, TMC8, DDX17, NSD1, AIMP1, IFI35, PLIN2, LPAR6, GPRIN3, BRK1, MDH1, FAAP20, FCER1G, NPM1, NSD3, EIF3H, CD2BP2, EMD, PFDN5, PASK, BRD9, DNAJC8, PYURF, SLCO3A1, TCF25, CCT8, NUDT5, SERINC1, DHX36, SH3BGRL3, JUN, DBI, PSMC2, PKIA, CD55, ACTG1, ERICH1, N4BP2L1, MRPL52, ARFGAP3, ZCRB1, RPL27, SPATA13, RPS5, NHP2, MOB1A, RPL23A, CD27, CIRBP, TMEM219, TNIK, TPRKB, LETMD1, HSPA9, C19orf25, THOC7, LSM6, SEPTIN1, STK17B, HSPA5, YPEL2, MTHFD2, BRWD1, KHDC4, PPIB, STAT5B, NSA2, ATP6V0B, PNPT1, GPI, DDX39A, RAB22A, TRIM14, SRSF11, SBDS, ADSS2, CD47, SOCS1, HECTD1, KRAS, EIF5B, SCAMP2, RBX1, SNRNP70, CTSS, NRDC, PABPC4, IDS, ANKRD11, RPLP2, P2RY10, RNF19A, ZC3H13, RPL35, MPC2, HTATIP2, BBLN, SFXN1, TPI1, GATA3, UBL3, EIF3M, MYL12A, EIF4E, ELAVL1, MTLN, ARHGAP4, CHORDC1, PSMC5, PSAP, PYCARD, B2M, RPAP2, MAST4, GPR155, CD63, CALR, ZC3H7A, TMEM9B, DCXR, CWF19L2, RASSF5, KMT2E, COX7A2, RBM38, ARAP2, ATM, VAMP2, ARRDC2, MKRN1, FKBP8, PKM, RNF181, RGS1, CD8B, ODF2L, GADD45B, RPL32, RCN2, BRD3, RBM39, CCDC107, MTERF4, TIMM13, LSM7, PTGES3, RPL6, EHD1, CYTH1, TERF1, GZMM, PSMA7, HSPD1, RPS29, CD53, HLA-C, WDR82, RNPEPL1, SAMSN1, POMP, TMBIM6, PNISR, PRKX, LRRFIP2, ZFAND1, ATXN3, SIRT2, CMC2, GNB5, IFI27L2, MED21, FLT3LG, CSTB, SMIM26, TSTD1, SMARCA5, GOLGB1, GTF3C6, NDUFB1, GON4L, HECA, MIDN, S100A11, ATOX1, APH1A, EIF2S1, ACAP1, RPL3, RHOG, SSR3, GTF3A, MRPS21, DPF2, PDCD2, IAH1, TOP1, GIMAP7, CIB1, ERO1B, RAP1A, C1orf162, SAP18, MTFP1, NDUFB3, CHMP2A, SH3GLB1, MDM4, EPRS1, ABRACL, SHFL, GPCPD1, NACA, CTSW, HOOK3, TSSC4, TLE5, JAML, MT-ND5, BCAP31, SLC30A7, PPM1K, LAMTOR2, CHTOP, RPL7A, MT-ND1, OST4, SNRPA1, EMC6, MAT2A, MFHAS1, IRF2, GNB2, NASP, PURA, B3GAT3, LTB, DTX3L, EIF3G, ISCU, SNRNP200, LMNA, CD44, KIF2A, SSBP4, GNL3, RNF115, MAZ, RORA, ZNF706, AQP3, PSMB8, TTC39C, TAOK3, DAD1, NAXE, GPX1, SMARCE1, EZH1, BRIX1, TMEM230, FOXP1, FAM204A, RASGRP1, ARPC3, NEDD8, PCM1, PPM1G, VPS13A, TMEM123, IFI44, TPR, COX5B, CARD16, BCAS2, PTPN4, IMP3, RNF34, PSMD4, SDAD1, FUBP1, CXCR4, SDCBP, ARL4A, OAS2, BUB3, GPSM3, KRT10, ORAI2, ARPC5, COX17, STK38, EVI2A, NCF1, RUNX3, TMEM134, POLR3GL, OSTC, CIAO2B, KDELR2, PWP1, METAP2, ARLN, SQSTM1, SCAF11, NSMCE3, N4BP2L2, ZC3H18, LST1, ITPKB, SPN, RPS16, GNA13, URM1, ZNF224, SEPTIN6, GRPEL1, DCP2, VMA22, TM2D1, CEP350, ANXA7, POLD4, NFKB2, MCL1, TXNDC9, GPS2, MPRIP, MAP3K2, NMT2, NAA50, GSPT1, NSRP1, REXO2, CKLF, KCTD20, UBE2I, CDK2AP2, SUPT4H1, MYH9, DDX5, NFE2L2, SEC11C, SYAP1, TNFAIP8, HINT1, CLN8, SUMO2, RBM3, MARCKSL1, VTI1B, CTCF, TMEM243, MTIF3, NUCB2, NOSIP, CSNK2B, VPS28, CD46, REXO4, CNPY2, TUBB, MRPS18C, MYL6, PIH1D1, NDUFV1, CHMP2B, SKP1, TGFBR2, PJA2, DBNL, RNMT, CD6, FKBP3, EDF1, S100A8, ARPC5L, ERP44, FXYD5, WDR83OS, NINJ1, TXNDC12, MRPL14, GMFG, MRFAP1, MX2, HDAC1, DAZAP2, ITSN2, RPL11, SEC14L1, STOM, HGSNAT, BST2, RGS10, SNRPD1, NOP58, SYNGR2, PSMB2, PNN, SLA, RASA3, PELI1, CNIH4, ARPC2, LARP7, HERC6, CNTRL, THEM4, RBBP4, RPS27A, PRKCSH, EFHD2, ATP5PF, LAT, PGAP1, LPIN2, GNAS, PSMB6, TIFA, GADD45A, PQBP1, GLIPR1, RPL31, HDDC2, SLC25A26, TARDBP, PDHB, CNOT4, SREK1, CHCHD2, REST, RPS2, NUDCD2, SRSF1, ZNFX1, SPTBN1, IRF3, NFATC2IP, MPHOSPH8, CD3G, FURIN, PPP1R7, INSIG1, RPLP1, KLRB1, RNF138, SARAF, CTSL, CLTB, POLR1H, SNX6, TMED9, GOLT1B, UXT, RPS14, CYCS, EIF3E, SUPT5H, TNFRSF14, DNAJC15, ARL14EP, COPE, GZMK, ISCA1, PHF20L1, ZNF106, PTPN1, ESD, CHMP4A, UBE2N, DNAJB6, SNRNP27, BCL11B, ISG15, NDUFS5, PABPN1, UBE2V2, CCDC167, ATP2B1, FAM50A, RBMX, BAZ1B, MT1F, STING1, COPS9, XRCC6, UQCC2, DECR1, ZNF207, PPP1R10, VPS13C
Column: 41467_2022_30893_MOESM8_ESM.xlsx-CD4_Memory-Gene_symbol
Caption: MAST in each of the major cell types and their subcell types (Supplementary Data **5**)  Supplementary Data 5

Paper: PMC9174272 (part 5 of 10)
